Gene lists read by software from the paper's tables and supplementary files (Rummagene). Names were converted to human gene symbols, whatever the organism studied; row order is not kept.

Genes (1187): CGREF1 RANBP10 MOB2 ADSS1 CACYBP NFU1 TRIM29 FBF1 TXN CTSH PSMA7 PSMD12 NADSYN1 POP4 NDUFB1 GGNBP2 GSTT2B VPS29 AEBP1 CRCP EPDR1 PSAT1 A2M ABRACL UCP2 WDR77 NKX6-3 LSS PRRC2C PECR FRA10AC1 PDE4DIP CCL20 NPHP3 IMMP1L GALNT8 MTARC1 MAD2L1 NFYB PACSIN3 PPFIBP1 BET1L FXYD3 NCCRP1 SRSF1 ADPRH METAP2 MPDZ DIO3 TUBA1C TAPBP BLCAP MYL9 COL1A1 DNAJB11 ENTPD6 HDAC1 FBXO4 ERH NUDT15 HES6 TMSB4X CAV2 CRYL1 PPIL4 ADK EFR3A SLC35B4 TOMM22 LARP7 FKBP2 GCAT SORBS3 PARL SNU13 MYORG SLC10A3 SRP54 ZPR1 RPL22L1 BCR PID1 PLPP1 EIF2S2 PFN2 AQP8 PRMT2 PSMA1 ACTL6A RPF2 ANP32E KIF15 MSMO1 RTN4IP1 TMED1 RPL10 DTX3 PLIN2 EXOC8 YWHAE SNAP47 PPIP5K1 EIF1AX PARP1 CDK7 KCTD6 MEF2C CDC42SE1 CRTC1 RPS18 GBP4 CEP112 MTFMT MRPS16 COXFA4 TM4SF1 SUCLG1 TPT1 GAR1 DNAJC7 SPC24 CNN3 MYBBP1A TMEM50A AP1M1 UCHL5 BMP2 MATR3 CHCHD2 DHFR ZBTB7C FAM32A DHRS7B U2AF1 PRELID3B ELN SCD5 RPE ABAT RFXAP APOH MSI2 KPNA4 GCK HAS3 MAPRE3 RBM4 SUDS3 DDX39A MDH2 TFPI ASS1 BMP5 MED13 PRDX6 TXNIP GAPDH PPP1R3C FCRL5 SARNP GBA2 H1-3 SYNCRIP STMN1 CBX1 NDUFAF4 PKM GDE1 SNRPA1 MAK16 ARV1 HNRNPA0 MID1IP1 TMEM120A RPL32 DDX24 ABCF2 KDM5A MEA1 P2RX1 TMEM271 ITFG1 NXT2 EXOC2 AKTIP JUND ABHD10 BHMT COQ5 RNASEH2A OXCT1 RRM2 IFIT5 CREM WWP1 NCKAP1L COL18A1 CMTM7 ECI2 FAHD2A ANAPC16 CERS2 NOTCH1 PGM3 GJA3 INPP1 PLA2G12A VMP1 CD200 XAB2 OSBP REEP5 PHB1 LGALS3BP ATF3 DEDD2 NAAA PABPC4 BOLA2 RPS23 FAAP24 DDX11 XRN2 PABPC1 TMEM243 ARL1 ARFGAP3 CCDC124 DHX32 RAD1 AP1M2 SHMT1 P2RY6 NNT NARS1 RBBP6 KIF2C MRPL3 RTN4 HSF1 PSMB4 LEPROTL1 EGR1 HIP1R IBA57 FZD8 BUD23 TAF10 JUNB ADD1 PSMD14 GOT2 TRMT11 EPHB3 CAPG ORC3 SLC38A12 FASTKD3 ZNF593 RHAG STEAP4 LBR LRRC9 GMPPA CRELD2 CHN2 GPAM FER AGK CES2 CREG2 ST8SIA6 RAE1 ATOX1 PSMD11 DNAJA4 HMGB3 PDCL RAB10 PDRG1 URAD RPS2 RPL7 EGLN2 HMGCLL1 HPS3 HSPE1 CRTC2 SDHC VPS4B CTSV SRPK1 ALG12 H2AZ2 SSR1 CFL2 SLBP ESD UCHL3 ATP6V0C SELENOH SLC4A11 ZBTB26 TKFC ABHD4 YWHAZ TRAF3IP2 MCFD2 EDF1 SPRYD3 MRPL51 ACOX3 NPC1 LRRC58 COX7A2L SLA ISOC2 STX7 RBP1 ERG28 XKR8 S100A1 RNF111 PFDN4 RBMS3 TXNL1 CPXM1 STT3A SELENOW MAN2A1 UBXN2A PKP3 DCT PTGES2 SLC7A5 PSME1 CAV3 AGMO SMAD4 MFSD1 RPS27 SMYD5 ADTRP ANXA4 CDO1 TMEM222 CLPTM1 GMNC SLC30A7 ARHGAP11A CALM1 ILF2 AP2A2 RAB7A RNASET2 NUDT8 DNAJC9 GYPC NIPSNAP1 MRPL22 HS2ST1 ABHD13 APIP EEF2 SC5D TANK USP2 VWC2 PSMC6 MRPL11 IDH2 MMP9 YBX2 TOMM6 SLC25A26 TYRO3 PMPCB ABT1 PPP2R5C GATD3 GDA RPL23A SAT1 NAA20 ABCG2 ACOT1 ULK4 CYP4B1 SFR1 FKBP10 ZFP41 PGA5 NCOR1 NRGN ETS2 CALML3 MAD2L2 EEF1A1 RHNO1 HSPA14 HABP4 THRAP3 NACA MMD IFT56 ZC3H15 SAA1 HADH GFPT1 CYB5R2 SRSF9 MAP1LC3B MMP13 YBEY TMEM68 RDH14 UROS CIRBP SNRPD2 CDC42EP1 POMP ARL8B AZIN1 RNF166 LIN52 ERLEC1 CD63 C1orf35 KDM5B PARK7 MARCKSL1 VCAM1 CYP2A6 SLC35B1 RASSF2 TLCD3B NIPSNAP2 GBA3 SPRYD4 CRELD1 TMEM106B RRN3 CYP3A4 SLC35F5 POGLUT2 NT5C3A ARL4C TESK2 GIN1 PRDX1 RANBP2 RAB37 EMC4 METTL2A NOCT PCK1 HERPUD2 PACC1 CARHSP1 ASB13 HKDC1 SSR4 GOLGA7 SDR16C5 CYP51A1 PRIM2 NAXE POLR2K CHKA RPRD1B MFRP ATP5MC3 VCAN PGRMC1 LAMP3 SNRPE ORC4 DUSP22 BCKDHB TMED10 WNT7A HNRNPA1 SF3A2 DUT DHX8 ACSBG2 SPINK1 IGH RGN PSMA3 SLC35A3 TSPAN7 AIFM2 FRAT2 MACROH2A2 HES1 RPS6KL1 MEX3B EMILIN1 SLC6A19 SLC25A38 CETN3 SLC43A3 DDT HSPA8 ATP1A1 IPO5 APPBP2 TMEM150B PTCHD3 CSNK2A1 ZNF782 HLX AKR1B1 TMEM14C ADSL KEAP1 ATP5F1C EWSR1 FAM241A TNIK PPT1 CHTF18 BCO1 YARS1 MSH2 NR0B2 ACO1 APBB1 ALDOA SLC29A1 DMGDH SPP2 NCBP2 WFDC3 ZNF143 ECH1 FASN SAP30L GIMAP4 GEMIN7 SLC7A2 SNRPD3 AP2M1 CES5A CCDC134 MIPEP RPL19 EFEMP2 DSC1 DCK HSP90B1 SLC39A1 CDK1 YPEL3 ZNF540 LGALS9B PSME2 EIF4A3 DUSP19 AAMDC RDH12 ARF4 ACACA DTYMK TMEM237 TAX1BP1 XPNPEP1 ZNF135 SERPINB1 IARS1 COPS8 CTDSPL2 CRBN COG7 UBL4A IFI30 ZNF251 COG4 GNPDA2 POLR1F PHF5A PHYKPL PRDX5 IQGAP2 PSMB2 SLC3A2 AP5S1 SPARC PSMD1 CWC15 AMACR PPP3CA PIGY FOXA1 GCN1 TRAM2 TRIM23 TNFRSF11B CCDC43 CASP8 ADSS2 HMGB1 PYCR3 IDH3B NIBAN1 OGFOD2 BCO2 PHLDA1 MTHFD2 PFDN6 RAP1B RTCB PAGR1 LYRM4 WDCP LMNB1 MCEE TBXA2R ISCU ETFA HSD3B7 CEBPA TSPAN8 MFAP2 SCOC CSTB RBM38 IGFBP2 SRSF3 SMC5 REXO4 PIN4 RIPOR1 SUCLG2 DCTPP1 ELP4 RPAP3 NUDT1 CTDSP2 RTN3 NT5C2 TALDO1 ATXN2 BTG1 PIGF PYROXD2 PSMD4 KDM1B DMAC2 CD81 HMGB2 GMPPB DNAJB9 TRNAU1AP ME3 SPG7 USH1C SHMT2 PFKFB1 TBC1D24 GDPD3 LECT2 SDHA UBXN8 TMEM183A SEC11A HIF1A HADHA PSPH NOB1 CCDC28A SERBP1 SNRPG GPRC5C TPM1 GUCA1B HSD17B3 HEXA PPP2R2D NHERF1 CD59 VDR EPB41L3 UBALD1 FEN1 VRK1 ABCD3 BAAT HDHD5 NMRK2 HLF DAGLB PDK1 MYL11 DHRS13 WBP4 UBE2D2 GIMAP7 RAB20 AGO2 UBAP2L TTC4 BAD ACLY CITED2 CAPZA1 BCL7B PITRM1 DHPS PSMC4 SRSF6 DCTN6 ARRB2 CSAD CNBP HCN1 OTUB2 PGD PSMB6 WDR12 CHTOP NDRG2 FKBP5 FUNDC1 SNX14 TUSC3 NSUN6 DAPL1 NME5 FKBP3 PSMA2 SPIN3 RAD23A RPL13 SLC66A3 CHRNA1 TUBB2B CDCA3 MARCHF5 HFE CFAP91 SULT1A1 KPNA2 SLC7A1 MCTS1 TSPAN4 PSMB5 SLC5A9 RNF7 GET1 NDUFB10 TYMS CARS1 ACKR5 PACSIN2 NR5A2 ARHGAP12 STOM DEPTOR NCKAP1 GAA VPS11 GLS EHD3 CLPX PHKB ALDH5A1 NIP7 PPP2CA LIPA MCM6 TAB2 MTFP1 SGK2 PTPN21 PNP P4HB OS9 CCT3 SCRIB HS1BP3 CHDH VAV3 USP1 HERC5 MPC1 SAMM50 SAFB2 NDRG1 AKIRIN2 MEGF6 PBLD SRSF2 MOCS2 MEI1 FRRS1 CALR SLC26A5 ENDOU FDX1 CFAP20 SLC25A20 DNAJA1 NOAZFP ASB6 CKAP2 PSMA4 CCL13 PGGT1B HYI KATNA1 SRSF10 SMC4 YY1 PCCB AFMID TLCD1 ALAS2 PTGER2 LRRN4 CNKSR3 SARAF CCDC90B SLC6A6 ETNPPL SNAPC1 RMI2 SUGT1 NDUFB6 BLMH GNE NALCN MAPRE1 MYO3A ASTL ERRFI1 RBM39 TPSG1 AACS CENPA RELT MIGA1 SMIM15 TERF2 SFXN3 DLG5 DERA GM2A CDK2AP1 UGT2A1 SFXN2 PMP2 FRYL FHL1 PCLAF SUGCT TSR1 EIF4A2 SAMHD1 C1GALT1 PHGDH ACY3 SPG11 PHOSPHO1 LGALS3 PTP4A2 EHD4 CFL1 TWSG1 GRTP1 RMDN1 CDK10 CMPK1 NOSTRIN APMAP PRKCSH APOD DNPEP ARPC4 EEF1G PQBP1 PTRH2 JAK2 FKBP11 SNRNP70 CNDP2 NLRC3 TAPBPL SEC61G COMMD1 RBBP4 PFAS TPI1 PRPF31 PSMD3 PSMB3 ASPG POLG2 EGLN1 CTSS PPA1 H2AX PPIH TXNRD1 GFI1B DTNBP1 RRM1 H1-0 NOMO1 ACSS2 SLC44A2 PSMD8 OCIAD1 TTN AP3M1 NMI TPX2 SLC2A2 NUDT3 ETFB MRPL46 NPC2 POT1 MAPK3 HM13 SLC2A9 PFKFB2 MUC5AC FBXO25 KIFC1 UBE2C CRAT DNPH1 NDUFAF6 EBAG9 EIF4E SAR1A IDH1 DNASE1L3 BPNT1 PXMP2 TLR9 DCTN3 SCFD2 ATP6V1H STAU2 PCNA MTHFD1 TMED5 G6PD PPAT ILK RPN1 MRPS11 UBFD1 PEX19 CLU COA8 PSMB7 GMNN CAPN1 ZBED1 GSR GCLM MAGOH B3GALT2 LSM2 DNAJB6 MUC13 EPM2A RER1 GNG5 DHRS4 UBE2T ZC3H13 MCAT KRT8 CKS1B TSPO GNB5 PTTG1 ADNP2 RNF121 LPL INSIG1 C3 MGST1 CDC42 COL4A1 MTDH KYAT3 DNAJC8 GPD1 TMEM106C ZFYVE1 SSUH2 NUCB2 SERPINE2 ZHX2 FYRD1 SUMO2 CUL3 SUMO3 TPK1 SDC4 DHRS7 PHB2 ELOVL6 ACAT2 LACTB BTF3L4 PERP DNAJC12 MS4A12 DHODH NPTX1 KDELR2 COMTD1 TMEM41B LIPH TRAPPC4 FKBP1B FMO5 NPC1L1 MPHOSPH10 H1-10 COX6A1 MTERF3 PBK GALE MCM2 NOP56 EBNA1BP2 SUB1 NFE2L1 RRAGC HOOK1 COPS6 PGLYRP2 LSM7 RPA2 PA2G4 DECR1 TAF15 PSMA6 NDUFAF3 PIP5K1A TUBGCP4 ACACB HMBS RPP30 GGCT NFE2L2 PWWP3B RPS5 MPC2 MTTP CNPY2 CBR1 LHFPL4 NSFL1C HSPD1 RRAGA NEDD8 SERPINH1 ATP1B1 PSMC1 RPTN UBE2E3 SLC35A1 AIFM1 BRD7 CYP1A1 ASRGL1 ABHD6 UNC45A BIRC5 FLOT2 CPN2 FABP2 NAMPT IRF2 MAZ MCOLN2 ADAM23 NAT9 MRPL27 BCAP31 MTCH2 SAR1B ABHD12 NCEH1 SRP9 HSBP1 PITX1 BACH2 RBMX SLC16A7 MRC2 ACP1 SEH1L CCND1 SPR TMEM263 YPEL5 DHRS11 LTB4R AGPAT4 IST1 TSPAN16 TNPO3 CYP8B1 BANF1 C1QL2 MEDAG P2RY4 CDCA8 HSP90AA1 PSMA5 RAD21 TIMM8A ETFRF1 NELFA SLC71A2 NCBP3 DPT SLC6A13 TACC3 FTSJ3 BTG2 GPATCH4 SELENOO ODC1 TYMP PSMC3 UBE2A MRPL38 DNAL4 SEPHS1 C5 RPS9 NUTF2 EIF4G1 MCCC2 RCC1L IMPA1 CYP4V2 S100A4 ACTR3 TMEM147 MELTF SDHD LCLAT1 FABP1 COBLL1 DOCK8 NEK6 KLC1 NOL7 ZC3H7B SEMA3D LANCL1 ORC5 CA2 PLPBP COX7A2 DHRS12 MMADHC LAPTM4A GNAI2 MANF MUC2 ANGPTL4 MPO TAF3 LCAT AFDN RNASEH1 RCL1 PDK3 DOCK3 AGL E2F4 HACD2 MRPL2 CARD8
Column: 12864_2021_7464_MOESM1_ESM.xlsx-DEP_list_WN_fish-Unnamed_5
Caption: Based on **1**  Additional file 1 Results of Significance Analysis of Microarrays (SAM, FDR < 5%). Listed are the fold change (FC) values for significantly differentially expressed probes (DEPs) that were identified in the liver of Atlantic salmon exposed to (A) high temperature and normoxia (WN: 20 °C, 100% air sat.) or (B) high temperature and hypoxia (WH: 20 °C, ~ 70% air saturation) as compared to control conditions (CT: 12 °C, 100% air sat.) (n = 6, N = 18 total)

Genes (1037): HMGCLL1 ERG28 PNP SEC61G GNAI2 NNT AAMDC SPC24 PSMB7 ZNF251 AKTIP CREG2 CFL2 ATF3 TAB2 NFU1 RBMS3 SLC4A11 MCOLN2 LGALS3BP SPRYD3 JAK2 DNAJC12 COA8 HMGB3 NT5C3A APIP MUC13 MSMO1 DERA ABRACL RPN1 UCHL3 OTUB2 ABHD6 ALDH5A1 ADTRP DIO3 PSME1 KRT8 PSMA4 HES6 PSAT1 TSPAN16 EIF4A2 HS2ST1 CETN3 FABP2 SRSF6 SERPINE2 NOL7 COBLL1 NAMPT KIF15 MTCH2 MRPS11 DNAJA4 MSH2 HERC5 GSR CARHSP1 MFAP2 AKIRIN2 INPP1 HNRNPA1 RDH14 PFDN4 LIPA SUCLG1 SNU13 TMEM41B SMYD5 FASN SUMO3 CES2 PABPC4 SLC7A5 JUNB FTSJ3 FAAP24 PTGES2 PPFIBP1 FKBP2 SCOC SAP30L AP2A2 OS9 REEP5 SLC25A1 CDK1 UROS SMC4 SLC6A6 PSMC4 DOCK3 HOOK1 PPP3CA TMEM222 RHAG ZBTB26 IMPA1 LACTB ACAT2 AKR1B1 PFDN6 LRRC58 PRKCSH MARCHF5 C1orf35 CAPN1 IRF2 USH1C REXO4 RTN3 RPTN CFAP20 SHMT1 JUND CMTM7 RBMX GALNT8 RPS27 TMEM271 VPS11 AIFM1 GALE TMEM14C NEDD8 ITFG1 MYL11 TOMM22 NDRG2 TKFC RER1 PARK7 ZNF143 TXNRD1 CARS1 FZD8 STMN1 ARL1 RAD1 SLC5A9 PYROXD2 SNRPA1 MDH2 SFXN2 DCT MATR3 RBBP6 PTP4A2 TYMS NUCB2 KPNA4 COL18A1 PERP OCIAD1 PTCHD3 UCP2 NDUFB10 MRPS16 MAD2L2 PFN2 COG7 MRPL11 SPR UBE2T RRN3 ARF4 NOAZFP GPATCH4 ALG12 H2AX PSPH BLCAP TRIM29 XKR8 CHRNA1 PABPC1 IMMP1L TMEM106B SC5D PMPCB SLC25A20 RAP1B TPK1 BRD7 SERPINH1 NCKAP1L HSF1 B3GALT2 TMEM147 SRSF10 SLC25A26 ASS1 PSMC6 DNAJC9 MTERF3 CACYBP IDH1 ELP4 DNPEP GFPT1 AEBP1 HSP90AA1 SLC35B4 SCFD2 ANGPTL4 NIPSNAP1 YWHAE TRNAU1AP SELENOW CHKA LPL ISCU URAD FKBP11 TMEM150B MAPK3 POGLUT2 KIFC1 SEC11A MAPRE3 S100A1 RAD23A PDK1 DAGLB NRGN ACKR5 FBF1 PRDX1 PTGER2 PSMA6 FKBP5 ABCF2 ZNF540 COMMD1 ABAT RNASET2 AMACR MOCS2 PECR PAGR1 MCCC2 BMP5 ATXN2 CHN2 UBE2E3 HS1BP3 KPNA2 ZC3H13 PPIP5K2 MMD HEXA SLC30A7 GMNC EBNA1BP2 ABCD3 PBLD PHKB CCDC124 DCTN3 GOLGA7 GBA3 EMC7 YWHAZ PHYKPL INSIG1 ME3 ZNF593 PFAS CDO1 MRPL51 CDK7 GGNBP2 RBBP4 ATOX1 PIP5K1A CSNK2A1 IDH3B CNPY2 HIF1A RHNO1 MMP9 WNT7A MANF YARS1 TALDO1 TMEM230 RCC1L LRRN4CL ALDH7A1 ACTL6A FDX1 EPB41L3 SFXN3 H2AZ2 SSUH2 HSP90B1 ABHD12 NT5C2 AQP8 SDC4 YY1 SHMT2 TAPBPL CRELD2 AGO2 PSMD12 BCO1 ACLY LHFPL4 COXFA4 STX7 ARL4C HMGB2 NAA20 ETNPPL NPC1L1 HSPA14 STEAP4 ZPR1 SLC7A1 EEF1A1 UBAP2L CRCP POLR1F NR5A2 NME5 NUDT8 ADSS2 TXN LIPH PEX19 RPS6KL1 AGMO SPINK1 CRELD1 ILK CRTC1 COPS8 ZHX2 SLC35A3 P2RY4 PIGF DNASE1L3 RBM4 AFMID CKS1B VRK1 DNAJC8 ACACA LSM2 DTX3 PMP2 DUSP22 KDM5B NUDT3 SDHD PPIH PARP1 DHFR NIP7 MIPEP NDUFB1 EDF1 TAPBP DEDD2 SNAP47 PSMD4 DNAJC7 BTG1 CNBP TMEM50A BAAT TSPAN4 ETFA SSR1 ASB13 APOH CYB5R2 MIGA1 GAA ATP5MC3 HCN1 HLX CRYL1 XPNPEP1 NADSYN1 P2RY6 SRSF9 CPXM1 NEK6 PGM3 MAPRE1 RPS23 CFL1 GCK TPSG1 NCKAP1 LAMP3 CIRBP MRPL2 NAT9 MRPL46 CUL3 SNX14 NDUFB6 ZNF782 BANF1 SLC35A1 ELOVL6 POP4 VWC2 TLR9 CCDC43 SNAPC1 RNASEH2A LCLAT1 CHTF18 CENPA MOB2 GDA DUT HSD17B3 COPS6 PSMA2 NUDT1 EHD4 SEMA3D GNE DHRS12 SLBP ARL8B SMAD4 CBR1 NXT2 COL4A1 MTFMT NFE2L2 TXNIP SLC38A12 CD63 RPRD1B IQGAP2 CAPG RBM38 EWSR1 SEH1L UCHL5 CDC42 DHPS KDM1B CASP8 SLC6A13 PGGT1B LGALS9B SNRPE SELENOH PLA2G12A PHF5A FMO5 TFPI LTB4R RBM39 RMDN1 SERBP1 CTDSPL2 ANAPC16 DHRS13 PBK PIN4 CLPTM1 AP1M1 FASTKD3 VMP1 RPAP3 STOM CYP8B1 TERF2 RPS9 IFT56 CCDC28A PRDX5 TIMM8A FCRL5 PXMP2 MACROH2A2 TUSC3 EGLN1 ACSBG2 SFR1 HSPD1 SLC16A7 MEI1 SPG11 ATP5F1C DHX32 RTN4 RCL1 RTN4IP1 MRPL27 CHCHD2 PARL SSR4 MPDZ SERPINB1 SEPHS1 HMBS MRPL22 VPS29 ECI2 FAM32A GEMIN7 PPIL4 RNF111 GNPDA2 EPM2A NCEH1 NDUFAF6 NDUFAF3 MSI2 PCCB ISOC2 PACC1 PCNA LAPTM4A OSBP GIMAP4 HSPA8 ORC3 EIF4G1 CYP1A1 DEPTOR PRDX6 E2F4 ODC1 METAP2 EIF1AX NOP56 MEGF6 CYP4B1 AP1M2 FRYL H1-10 MCFD2 CCT3 RPL13 GCLM COG4 SNRPG NELFA POMP PHOSPHO1 SARNP BLMH SLC66A3 SAMHD1 DTYMK RPL23A EMC4 ALAS2 VDR ETFB SARAF NDUFAF4 MFSD1 CYP51A1 XRN2 PPT1 UBALD1 LANCL1 LBR PSMA1 NPTX1 HERPUD2 SELENOO PSMD3 RPF2 ABHD4 ARHGAP12 RPL7 MTDH CNN3 MGST1 FUNDC1 ADPRH TAX1BP1 ARFGAP3 TMEM120A SCD HADH RANBP2 OXCT1 TTC4 SLC6A19 NFYB TMEM263 PTPN21 TUBGCP4 ACOX3 PRIM2 AGL NSFL1C ETS2 NIPSNAP2 SRPK1 GYPC HDHD5 PCLAF RPS2 SUMO2 PITX1 CNKSR3 SAFB2 POLR2K HSPE1 BCR CCL20 PA2G4 WDR12 ECH1 CAV3 PWWP3B RTCB AGPAT4 BAD CEP112 CSAD WBP4 HPS3 LMNB1 SLC7A2 P2RX1 ARV1 GRTP1 SLC3A2 DNAJB6 FRA10AC1 ANXA4 DHRS7 EEF2 GM2A MTHFD2 SDR16C5 ATP6V1H TOMM6 PCK1 BMP2 TXNL1 BPNT1 AP3M1 STAU2 HACD2 RDH12 DCTPP1 ACP1 FXYD3 MFRP GDPD3 MYO3A UGT2A1 NR0B2 CYP4V2 MYBBP1A CEBPA PKM KEAP1 LCAT POT1 PLIN2 CNDP2 NUTF2 SAT1 ERH LECT2 PPP2R5C CRAT VAV3 HABP4 EPHB3 ABCG2 MPHOSPH10 IBA57 CRBN HADHA UBE2C PHB1 MAP1LC3B DECR1 SAR1B IFIT5 ABHD13 ESD ACTR3 SNRPD3 DSC1 P4HB RPL32 RNASEH1 MAK16 DTNBP1 ZC3H7B MMP13 TM4SF1 FYRD1 TRMT11 GIN1 RMI2 MPC2 COL1A1 KIF2C SORBS3 IARS1 SRP9 TPT1 MPO MYL9 NMRK2 SPG7 TAF10 SLA MAD2L1 FER SPARC DHODH IFI30 ZFP41 SPP2 KDM5A PPA1 GCN1 PSMB3 LIN52 PDRG1 SLC35B1 SLC29A1 TUBA1C COQ5 EIF4A3 SUGT1 PSMB6 CPN2 TNIK TESK2 GAR1 GPD1 TRAPPC4 U2AF1 SAR1A NOSTRIN TACC3 TLCD1 POLG2 TRAF3IP2 ORC5 RAD21 CFAP91 MRPL38 VPS4B ATP6V0C TMEM243 RRAGA TYMP TSPAN7 RPE LARP7 RGN AIFM2 SLC2A9 DNAJB9 ORC4 PPP2R2D PITRM1 NUDT15 NLRC3 RPP30 IPO5 HM13 MPC1 CMPK1 NAXE ASRGL1 BCO2 MCM2 ADNP2 ACOT1 COX7A2L NMI C1QL2 GATD3 PSMC3 APMAP GPAM RAB37 CERS2 CDCA8 CHTOP SNRPD2 GNG5 BTG2 MTHFD1 PGRMC1 CCDC90B MCEE BCKDHB RAB20 SRSF2 PSMD14 FKBP10 CD81 TLCD3B KDELR2 OGFOD2 RNF166 TRAM2 ARPC4 PQBP1 PDK3 HYI PSMA3 SNRNP70 DCTN6 CLU TBXA2R EEF1G CRTC2 AGK RRM2 CTSH TNFRSF11B ADK PGD CTDSP2 MTTP UBFD1 SGK2 CDC42SE1 SLC44A2 DDX24 A2M PDCL CD200 SLC2A2 TYRO3 DHRS11 IST1 FEN1 SUGCT NPC2 GCAT ZC3H15 TSR1 TMED1 PLPP1 TANK ABT1 ARHGAP11A LEPROTL1 EHD1 VCAM1 PHLDA1 MCAT GDE1 PSME2 RAE1 FKBP1B C5 ACACB BCAP31 VCAN TRIM23 KCTD6 EBAG9 CTSS ENTPD6 RPS5 NARS1 SYNCRIP NALCN RBP1 MEA1 EGLN2 APOD GIMAP7 TSPO MTARC1 ABHD10 SMIM15 ILF2 FHL1 WDR77 MEF2C RANBP10 IDH2 ZFYVE1 RPA2 DCK BHMT CCDC134 MID1IP1 RPL19 RPL10 CAV2 UBXN8 APPBP2 XAB2 DMAC2 PSMC1 FBXO25 PRMT2 MTFP1 NOCT RPL22L1 BOLA2 GET1 PSMA5 CDK2AP1 NOB1 PLPBP CGREF1 TSPAN8 BCL7B GOT2 SRP54 CKAP2 PSMB2 KYAT3 PSMB4 C3 SRSF3 MRPL3 MAGOH UBE2A PSMD1 RFXAP SLC43A3 MEDAG PACSIN2 PSMD8 PKP3 PSMB5 MS4A12 ST8SIA6 PYCR3 NDRG1 ACSS2 SDHA CAPZA1 EIF2S2 WDCP CBX1 SUB1 RNF7 DHRS7B SLC39A1 NACA CES5A DNPH1 HKDC1 NPC1 LSM7 ANP32E HSD3B7 RAB7A GBA2 PHGDH DHRS4 EXOC8 ETFRF1 MMADHC GUCA1B CREM RRM1 GAPDH RRAGC NCBP2 LSS HNRNPA0 GBP4 BTF3L4 STT3A PHB2 ATP1A1 GMNN DMGDH AFDN RASSF2 PIGY CARD8 COMTD1 KATNA1 PGLYRP2 NHERF1 ZNF135 SDHC SPRYD4 METTL2A ZBED1 USP1 RPS18 NCCRP1 DOCK8 PRPF31 CWC15 H1-0 TMED5 NOMO1 ASB6 FAM241A DHX8 ADD1 DDX39A TWSG1 ASPG NSUN6 PACSIN3 PSMA7 PPAT TAF15 NAAA SLC10A3 UBE2D2 CDK10 CCND1 BUD23 FKBP3 TMED10 FBXO4 HIP1R AZIN1 DLG5 ADSL DUSP19 EIF4E COX7A2 ULK4
Column: 12864_2021_7464_MOESM1_ESM.xlsx-DEP_list_WN_fish-Unnamed_6

Genes (1312): PPIA ATOX1 TMEM222 WAC PRSS16 PSMB6 NR5A2 MCM6 DDX18 CCDC134 VRK1 GEMIN7 SNU13 SURF4 SBDS SEC62 UPP2 SNRPE SUGT1 CWF19L2 SLC10A3 P2RY8 SGCD ENTPD8 IP6K2 NLRC3 ME3 DNASE1L3 BCR KGD4 SULT1A1 SEC61B CHN2 APOH ABCD3 MSI2 MGST3 SLA CALM2 CSDE1 F10 COL4A1 CAPN3 CDK7 GHITM CEACAM18 DNAJB6 SELENOW EFEMP2 GCSH KRT8 NDRG2 LSM1 FETUB PLEKHM1 TLX3 RCOR1 SRSF1 KDM5B VPS4B PTRH2 SGK2 IGFBP1 NUDT3 MYL11 TSPAN16 MCPH1 TALDO1 CAT CEP112 FABP1 NR2F2 ETNPPL F5 AKTIP HCN1 H1-3 P2RY6 CDC42 LBR GRAMD1C MS4A12 OLFM4 RHOB ALOX5AP PRDX6 FXYD3 SEMA3D GIMAP2 RPL13 CTDSP2 SNPH TAPBPL SAP30BP TMEM237 CENPX MYO1C MCM4 CARD8 MYOF BAHCC1 UBAP2L BOLA2 HNRNPDL SMC4 MMP13 RPA2 ATP1B1 SLC30A6 ATP5MC3 SLC35D2 EEF1A1 PSMB5 ARV1 SMARCA1 PGM3 CCN4 ADSS1 RPL5 HAS3 EWSR1 MED13 PCBP2 LPAR6 FZD8 HERPUD2 RDH14 ITM2C ILF2 EIF2S2 TPX2 NFKBIA PCNA MRC2 GALC YTHDF1 PTN P2RX1 ACTN2 CXCL2 CDCA8 APOO PHGDH SELENOH MMP11 CNPY2 PKP3 PTGER2 SRP9 RNF7 YY1 MPZL3 ABCG2 EIF1AX PYROXD2 ARPC4 COX7A2 FKBP11 CHTOP SUCLG2 PFKFB1 FRAT2 PABPC1 PPP1CB ARL4C TOMM6 RPL23A PMM2 RPL36 ACSL4 PTGES3 ISCU CERS2 BTF3 PPIP5K1 MIPEP SLC22A4 CPN1 TOMM40 CYP2A6 LSM10 MOG TMEM120B ANGEL1 ACVR2A CCND1 JUND BNIP3 TSSC4 NDUFAF4 PDCL CHDH ARFRP1 RBM39 VMP1 ANGPTL4 IBA57 PPA1 HNRNPH1 HSP90AB1 CTSO USH1C P2RY4 PRIM2 CBX8 CDK1 PSMA2 ESYT1 MFRP CD4 HEXA RRAS2 MMD FBXO6 PEX10 PGBD3 CFAP91 CFL1 CENPV ASRGL1 RRAGA RPL7 CBLN1 SUGCT ARHGAP15 WHRN CETN3 TFDP1 NOAZFP MDK LMAN2L NCF4 SETD7 GRN LSS RPP40 TTC32 TUSC3 TMED3 IRF2 NR0B2 MTTP DHX32 CCT3 ITPRID2 MAX TSPAN4 BCKDHB E2F4 SYNCRIP EFR3A FKBP1B TPM4 RILPL1 UBL5 DTYMK ZNF263 ENOPH1 SMC5 APOD DTX3 GOT2 SOD3 MSH2 CHST14 ATP5F1C COL27A1 UBE2T ANO6 PPM1B NFE2L1 IVL EIF4E RNF111 NOB1 MATR3 TTC19 PEX19 EIF3M CCL4 DHRS12 PSMB2 UROS PSMA7 NOP14 LMNB1 TSTD3P HSD3B7 RPF2 PID1 PSMD1 PYCR1 IQGAP2 PBLD ABAT HNRNPK GHR GALNT8 ZBTB26 NDUFB1 SPR FXYD6 NUCB1 ACP2 NRDC MRPL36 PFKFB2 ADIPOQ VCAM1 UBR5 MTHFD1 VAV3 DCTPP1 FASTKD1 RELT XPNPEP1 COCH AP2M1 MIGA1 RPP25L PDCD7 ELF2 HABP4 DNAJC8 LIPA AARSD1 TMEM106B NUDT21 MAEA RPL32 TNIK GOLGA7 HAUS2 EPHX2 TMOD4 RCC1L PBK CAMP GLDC TTC4 NIPSNAP2 ELF3 AKR1B10 RBM12B PSMB4 COG7 CAPN1 CPT1A PACSIN2 RDH12 PHF6 BHLHE40 CREB3L3 DNAJC6 LAMP3 HERC5 ACOT1 DHRS4 ATF4 CDC50A HACD2 POLR3B CCL5 ARHGEF16 PRKAR2B CENPA CUL3 CWC15 VCAN ZBED5 GLUL PA2G4 TMEM147 SMC2 HADHA SDC4 DEGS1 CCDC6 XAB2 PSMC6 ZNF251 SAT1 ITGA10 MAP2K4 CYP3A4 HDGF NOMO1 PHOSPHO1 CCL13 GIMAP7 RFESD GMNN TPSG1 STX12 AP1M2 CENATAC TPK1 OAZ2 IST1 COL18A1 SAMHD1 SNX3 CYB561A3 ACO1 TYMP PTGES UTP6 DNAJB9 IQGAP3 CALM1 SRSF2 CMPK1 LACTB2 TCEANC LTB4R ADNP2 ZNF569 NHERF1 OARD1 CMSS1 PDK1 ESR1 CD302 PECR SLC25A28 DVL1 BMP2 DIO1 LIFR CES2 DNAJC9 AP5S1 C1QL4 ASTL TERT FKBP14 CLTRN NAMPT IL34 RBP1 GPT2 ZNF577 CYP4B1 UEVLD RAN EHD4 WFDC3 PRUNE2 PSMD14 SUSD2 BTD ECI2 GLIS2 JAK2 EIF5A OAF ARF4 PGGT1B DPM2 BLOC1S6 DCAF10 SEPHS2 BAX PMP2 TSC22D3 TUBGCP4 OS9 PPP2R2D SCARB2 REEP5 FABP2 NAA20 SERPINH1 COPA ABRACL VSTM5 POLR2K UNC45A A1CF HLF AGO2 SMARCB1 MPC2 TMEM234 MAK16 LCLAT1 LANCL1 LCAT ARL1 PGM1 SLC3A2 VSTM2L YWHAE EHD2 HBZ SARNP TMEM37 ACHE KEAP1 PLA2G12A CEBPA GCLM NEDD8 ACTL6A CCNG1 THAP12 CDC20 H1-10 CELSR1 ECPAS PSMD11 MTDH MRPL27 RNASEL MCL1 HMGCLL1 CDC73 SAFB2 SDHC ACSBG2 EIF3L PSMA5 PRXL2A PTTG1 DCK NPEPL1 FAM47C ENO3 C1GALT1 TUFT1 PRPS1 COX7A2L CDC14A RNF167 LPL POLR1B SDR16C5 GCN1 ZDBF2 TSPAN8 KDM6A RLF CRCP PSMA4 CDO1 NFYA PGLYRP2 PDIA6 DIO3 MARCKS UPP1 XBP1 EMC4 RER1 GPER1 KPNA2 WDR76 CKM TAF15 ESM1 CLU NDUFA1 PARP1 GRTP1 PSMA1 BHMT MRPS16 OSBP LMAN2 ZSCAN29 USP1 GNAQ CEPT1 USP48 RBBP4 BNIP1 CARHSP1 IDH3G FLOT1 TMEM271 CGREF1 IGFBP6 ELN UBE2A JUNB SPP2 ZNF782 ANGPTL5 SKP1 ASB13 SUCLG1 DHRS13 IREB2 GFI1B FN1 SORBS3 PGRMC1 UBL4A VWF KDM5A GPS2 TTLL1 MTRR FZR1 SOCS1 S100B TGFBI EPB41L3 DNTTIP1 EEF1G SLC25A44 OTC LAPTM4A UBA3 RDH16 CRELD2 ARPC2 CNMD ADSL VDR FAAP24 SRSF10 C5AR1 UBXN2A CNBP FAM199X CMAS PPHLN1 HP1BP3 KYNU ADAM23 TRIM65 NUTF2 PSPH GDA CFAP46 PPIH KAT5 PHLDA1 NCKAP1L SCCPDH CEP97 CBR1 COA8 RRM2 TPST2 PCLAF BMP5 MDH2 TP53 FAR1 DENND2D GFPT1 MYL9 DECR1 LRRC9 SIGLEC1 YBEY GSAP SERBP1 MCTS1 FADS2 ALCAM TONSL PDK3 COQ3 RHNO1 TMED5 HNRNPM SPRYD3 CLEC4M CKAP2 SDHA LECT2 ENDOU NXNL2 SFXN3 RIPOR2 TUBB PTP4A2 SNRPD3 EIF4G1 KIFC1 PSMC1 CBX1 CBX2 ALG12 GBA3 PRC1 DTNBP1 EIF4EBP2 CAV3 NIBAN1 UBA52 DAZ2 EPM2A STBD1 ITPKA ADAMTS1 ADK LSM7 OGA GATD3 TPI1 FABP7 ETS2 CD82 UBAP2 ITGA6 CREG2 CREM SPPL2B DDX42 ERG28 AQP8 H2AZ2 MEFV UFC1 RREB1 ZNF350 SREBF1 MYORG SLC39A1 NCBP3 STMN1 LBH TRIM23 PRPF38B RPE B3GALT2 COG4 CA2 GYPC RPS13 SRSF3 BAAT TRAF4 ACLY SDHD CHKA DNAJA1 CCDC90B CASP8 TRIM39 SNRPD2 MPDZ MARCKSL1 TNFRSF6B ETV4 SPC24 GSTP1 EMILIN1 CDH4 HMGB3 NDRG1 PABPC4 MINPP1 C1QB CTDSPL2 HPDL KIF2C RPTN DOHH HLA-DPA1 VEZF1 ANXA5 MAPRE3 UCP2 ADTRP H2AX COX20 MAPKAPK3 MELTF KPNA4 SRP54 HSPD1 SURF2 GPX4 RIPOR1 FLOT2 SPINK1 BCO1 PDCD4 GIMAP4 CRBN PRMT2 PSG2 P4HB ACAD9 WTIP CIRBP PSAT1 PSME2 TIMM50 ZNF502 SEH1L TMED10 TDRD7 ZFAND5 TAF3 CSAD ELAVL1 CD99 LRRC58 NFYB IHH PYCR3 ABHD12 RMDN1 APPBP2 EEF2 HPRT1 ESYT2 EPB41L4A TUBA1C SNRPG DOCK8 ZRANB2 PSMA6 RPL22L1 RPS5 ZNF740 MMP9 TYK2 SRSF6 ENOSF1 FDX1 CD200 SAR1B ST3GAL5 TTN GNE COL1A1 NRP1 CELF1 HNRNPR RPS2 SRPK1 SLC12A6 ENY2 NUDT5 CKS1B ST8SIA6 CYP24A1 NDUFAF3 TRIM29 TRIM25 ING5 MAVS TPRG1L TOM1L2 NME1 ACACA HCCS KIF15 LRRN4 CCL20 GATB HNRNPA0 HADH RANBP3 CRYL1 DSG1 TMEM50A XKR8 ART5 LPAR2 TPM1 HIF1A ALDH6A1 HSD17B3 FER THBS4 HMBS UQCRC2 COBLL1 MDP1 AMACR MEA1 SERPINB1 RPS18 PLIN2 ZNF540 SLC16A7 PDCL3 POLR2C HSPA8 ST7 SMNDC1 FRA10AC1 PHB1 NOSTRIN POGLUT2 SMYD5 MFAP2 SLC35B4 SLC6A19 HSP90AA1 HSPA4L TXN RPS6KL1 KYAT1 CLEC17A PRDX1 CTSH MED22 SEC31A ZBED1 MMADHC A2M PANK2 HDLBP PCID2 MARCHF5 CARS1 FGL2 LYSMD3 GDPD3 HSP90B1 MPZL2 GNB5 TMBIM6 ERRFI1 TMEM150B ACKR5 MYO3A STOM TXNRD1 ARMC3 IQGAP1 EIF3K FEN1 NADSYN1 AGL ATP6V0E2 UCHL3 CALR DEPTOR LUC7L2 RTN4 LACTB NEU3 ARFGAP3 ALAS1 CLPTM1 TTC31 RSAD2 PRKCSH PQBP1 AGPAT4 LGALS9B RHBDD1 PSMB3 METTL1 SAA1 ODC1 BCL7B RFC5 RBMX CHCHD10 THBS3 UBE2C ZNRD2 YIPF5 POT1 TMEM120A PRELID3B NANP BTN2A1 VPS11 RPL4 NPC1L1 DNAJC12 EGLN2 ORC5 NOP53 MRPL16 CCL25 COPS6 ZNF143 ZNF16 PWWP2A RPRD1B TPT1 ETFA MCAM SYNE2 ACP5 RBM4 HES1 KMT2C UBFD1 ZDHHC14 GUCA1B YPEL3 PSMA3 CSNK2B FMO5 KDELR2 GXYLT2 MTFR1L CCT7 SLC35A1 ZPR1 ALAD LYRM4 SAP30L EIF4A1 RAD23A NNT FOXN3 PAPOLA FKBP2 CCNI IDH3B PFDN2 PPIF JUN REXO4 RHAG RNF122 TFPI C1QL2 PPP1R9A TM4SF1 GSTT1 QSOX1 OGFR TMEM128 CNOT9 ECHDC2 U2AF1 SFXN2 ETFRF1 SPRYD4 NALCN ALOX12B HOXB2 RPS12 PSMD4 NMRK2 NFE2L2 MUC5AC FHL1 RAB10 FASTKD3 ZFAND2B DPT ANP32E BIRC5 DNAJA4 THNSL2 GJB6 SH3BGRL2 ITGB1BP1 NME5 MEGF6 ZDHHC17 SLC8B1 TMED1 EIF4A3 KANSL3 EGR1 COLEC11 PM20D2 SLC38A12 NRGN MCAT ILK EGLN1 TAPBP SLC2A2 PRDX5 BTN1A1 JMJD8 HELZ2 ACVR1B CHD4 CFAP36 CTU1 CLPX EIF2AK1 TYRO3 TRAM2 SBNO2 ABCC3 GPD1 STX5 TBXA2R SSR1 TUBB2B GBP4 HMGB2 SNRPC SSR4 TWSG1 RNF121 RNASEH2A TLR9 MPO TBL1XR1 ECH1 ARL8B SAMM50 SLC2A9 TRIM16 INSIG1 CNN3 PIGF CLDN3 IDH2 PFDN4 CRAT CYP46A1 EPHB3 DEDD2 HELQ FAM241A EIF4A2 COX6A1 TACC3 PPP2CA NCKAP1 PSMD3 FABP3 NHS TYMS TWF2 NLRP3 GM2A ATF3 PSMG1 DGUOK EXOC8 NCBP2 GANAB SLC66A3 TMEM106C DOCK3 FBXO4 MOCS2 LRG1 GAPDH GDE1 SLC24A1 FIS1 SLC35B3 DMGDH ELOVL6 MRPL11 POLR1F RANBP10 ATXN2 CTSV PITX1 ELL2 LGI1 MID1 PARK7 MCOLN2 WDR77 RTN3 SMAD4 JTB MXRA8 CDH1 MTFP1 P2RY1 PACSIN3 SPAST TRAF3IP2 KLF12 CCNT2 MAT2A SPARC CDC42EP1 RNF114 LAMP2 UBE2D2 RAB15 SLC6A6 TRNAU1AP ATP1A1 PGA5 MAZ RHOG SLC7A5 PACC1 CLK2 AACS FCER1G PDCD2L ITPKC DLD RRM1 PDLIM1 SCN2A CCDC43 TTR ZNF460 UGT2B10 VWC2 TRIM8 RPS23 LSM2 TTC14 OAT CIMAP1A LZTFL1 MCM2 GMFB HSPA14 FBXW5 SELENOM CRTC1 TRMT10A PFN2 PENK PAGR1 CHCHD2 CAPG SLBP ZMYND8 CDH2 THRAP3 DDT CISD1 HEXB NEK6 AGMO NECTIN1 G6PD S100A1 SLC25A20 CDCA3 SLC25A38 SLC71A2 POLR2H RPS6 TLCD1 HERC3 AMY1A SUB1 OXCT1 PGD SNX29 MAPRE1 MUC2 NACA PPT1 MCM3 PPP1R3C SHMT1 TK1 CLIP3 NT5C2 GPAM MLKL VCP NR1D2 SCRIB SF3A3 SLC38A2 EIF5 BCAR3 RAB21 RNF166 DHFR PPFIBP1 CRELD1 IFI30 FKBP10 ZNF146 CAV2 ZNF593 KIAA1217 SERPINB10 ELP4 ETFB MFSD1 BCKDHA OCIAD1 EEF1A2 BET1L INPP1 ZHX2 DUT ZBTB7C AFG3L2 CFAP20 DNAJB11 URAD NAT1 SRSF9 CYP1A1 PUF60 TMSB4X CLEC4E SND1 NUDT1 TXNDC17 METAP2 FBF1 SLC26A5 SCFD2 BLCAP TLCD3B CRYAB ACP1 RBBP6 YBX2 CDKN2B
Column: 12864_2021_7464_MOESM1_ESM.xlsx-DEP_list_WH_fish-Unnamed_5

Paper: PMC8042886 (part 1 of 2)
